Paper: PMC3985648
Source: Rummagene, which extracts columns of genes from supplementary tables. Genes are given as human symbols even where the study used another organism, and not in the table's order.

Column: supp_gku075_nar-03011-v-2013-File002.pdf-0-Gene
Caption: Supplementary Data
Genes (6): EIF2AK2 GAPDH IFIH1 IFIT1 ISG15 RIGI
